Source: Rummagene, which extracts columns of genes from supplementary tables. Genes are given as human symbols even where the study used another organism, and not in the table's order.

Genes (7): OCLN, MMP9, GAPDH, TJP1, TIMP1, MMP2, CLDN5
Column: v1.xml-Table_1B-mRNA

Paper: PMC4042317
